Paper: PMC7195514
Source: Rummagene, which extracts columns of genes from supplementary tables. Genes are given as human symbols even where the study used another organism, and not in the table's order.

Column: mmc2.xlsx-DE_proteins-Unnamed_1
Genes (15): ACHE, AFP, ALB, ATP6AP1, CCBE1, CDH20, CRHBP, ESM1, HAPLN3, LYZ, MGAT5, PDGFRL, SFPQ, SPON2, TNC
